Paper: PMC10973155
Source: Rummagene, which extracts columns of genes from supplementary tables. Genes are given as human symbols even where the study used another organism, and not in the table's order.

Column: Data_Sheet_1.pdf-0-Genes
Genes (16): CD274 CD4 CD80 CD86 CD8A CTLA4 FOXP3 IFNG IL10 IL2 IL2RA IL4 IL6 MTOR TGFB1 TNF

Column: Data_Sheet_1.pdf-2-ITGAX
Genes (5): CABIN1 CD28 CD40 IL17A PDCD1
